Paper: PMC12201967
Source: Rummagene, which extracts columns of genes from supplementary tables. Genes are given as human symbols even where the study used another organism, and not in the table's order.

Column: nihms-2090317.nxml-TABLE_2-Serum_Biomarker
Genes (6): BDNF, CHI3L1, GFAP, NEFL, S100B, TREM2

Column: NIHMS2090317-supplement-1.docx-5-Serum_Biomarker
Genes (7): BDNF, CHI3L1, GFAP, NEFL, NRGN, S100B, TREM2

Column: NIHMS2090317-supplement-1.docx-7-Serum_Biomarker_a
Genes (6): CHI3L1, GFAP, NEFL, NRGN, S100B, TREM2
